Source: Rummagene, which extracts columns of genes from supplementary tables. Genes are given as human symbols even where the study used another organism, and not in the table's order.

Genes (389): ACTB, ADD1, AGTR2, AHR, AIP, ANKRD1, ANKRD42, APBB1, APBB2, APEX1, AR, ARHGEF2, ARID5A, ARNT, ARNT2, ARRB1, ASCL1, ASXL1, ATF2, ATF7, BAZ1B, BCL10, BCL2, BCOR, BEX1, BMAL1, BRD7, BRF1, BRMS1, C1QBP, CAMTA2, CAND1, CAND2, CBX5, CD34, CDKN2A, CEBPA, CEBPB, CEBPG, CENPF, CHD4, CIITA, CITED2, CNOT1, CNOT2, COMMD6, COMMD7, CREB1, CREBBP, CREG1, CSNK2B, CTBP1, CTNNB1, DACT2, DAXX, DDIT3, DDX3X, DGKQ, DHX33, DHX9, DIP2A, DIP2B, DIP2C, DMAP1, DNAJA3, DNMT1, DOT1L, DR1, DRAP1, DRG1, E2F1, E2F2, E2F4, E2F5, EGR1, EGR2, ENPP2, EOMES, EP300, EPAS1, EPN1, ERCC1, ERCC3, ERCC4, ESR1, ESRRB, ETS1, FAF1, FAM89B, FHL2, FIGLA, FLNA, FOS, FOSB, FOXA1, FOXA2, FOXA3, FOXB1, FOXB2, FOXC1, FOXC2, FOXD1, FOXD2, FOXD3, FOXD4, FOXD4L1, FOXE1, FOXE3, FOXF1, FOXF2, FOXH1, FOXI1, FOXJ1, FOXJ2, FOXJ3, FOXK1, FOXK2, FOXL1, FOXL2, FOXM1, FOXN1, FOXN2, FOXN4, FOXP1, FOXP2, FOXP3, FOXP4, FOXQ1, FOXR1, FOXR2, GAS2L1, GATA1, GATA2, GATA3, GATA4, GATA6, GCM1, GFI1B, GMNN, GNPTAB, GPX3, GSC, GSK3B, GTF2A1, GTF2A2, GTF2B, GTF2F1, HAND1, HAND2, HCLS1, HDAC1, HDAC11, HDAC2, HDAC3, HDAC4, HDAC5, HDAC8, HDAC9, HDGF, HES1, HES2, HES3, HES4, HES5, HES6, HES7, HEY1, HEY2, HEYL, HHEX, HIF1A, HIF1AN, HIPK2, HMGA1, HMGA2, HMGB1, HMGN3, HNF4A, HOXA7, HYAL1, ID3, ID4, IFI16, IGHMBP2, INSIG2, IRF4, ISL1, JMJD1C, JUN, KCTD1, KLF4, LCOR, LDB1, LEF1, LMO2, LMO4, MAD2L2, MAFB, MAP3K10, MAPK1, MAPK14, MAPK9, MDFI, MDFIC, MECP2, MED12, MED4, MED6, MEF2A, MEF2C, MEF2D, MEIS2, MIXL1, MKX, MLX, MLXIPL, MSX2, MTA1, MTA2, MTDH, MYBBP1A, MYC, MYOCD, MYOD1, NAB1, NAB2, NACA, NBN, NCOA3, NCOA6, NCOR1, NEUROD1, NFATC1, NFE2L2, NFIA, NFKB1, NFKBIA, NFYB, NHLH2, NIF3L1, NKX2-2, NKX2-5, NKX3-1, NLK, NOC2L, NPM1, NR0B1, NR0B2, NR1H2, NR1H4, NRIP1, NSD1, NUP62, OASL, PARD6A, PARP1, PAX6, PBX1, PBX2, PDCD11, PHF12, PIM1, PITX2, POU1F1, POU5F1, PPARA, PPARG, PPARGC1A, PPID, PPP1R13L, PRAME, PRAMEF1, PRAMEF10, PRAMEF12, PRAMEF14, PRAMEF2, PRAMEF20, PRAMEF8, PRDM5, PRKDC, PRMT2, PSIP1, PSMC1, PSMC5, PSMD10, PSMD9, PURA, RARA, RARG, RB1, RBBP8, RBL1, RELA, REST, RNF25, RNF4, RPS3, RUNX2, RXRA, SETD3, SETD6, SIN3A, SIRT1, SIRT2, SKI, SMAD2, SMAD3, SMAD4, SMARCA4, SMARCB1, SMARCD3, SNF8, SNW1, SORBS3, SOST, SOX10, SOX17, SOX8, SOX9, SP1, SP100, SPEN, SPI1, SRF, SRI, SRY, STAT3, STING1, STK36, STK4, SUFU, SUMO1, TAF1, TAF11, TAF12, TAF1B, TAF1L, TAF4B, TAF7, TAL1, TBL1X, TBP, TBX20, TBX3, TBX5, TBX6, TBXT, TCERG1, TCF21, TCF3, TCF4, TCF7L2, TFDP1, TFDP2, THRA, THRAP3, TLE1, TLE4, TNFRSF10A, TOB2, TP53, TP53BP1, TP53BP2, TP73, TPT1, TRAPPC2, TRERF1, TRIB1, TRIB2, TRIM11, TRIM32, TRIP12, TSC22D3, TWIST1, UBA2, UBE2I, USF1, USF2, USP7, VDR, VHL, WFS1, WWP2, YEATS2, YWHAZ, ZFPM1, ZFPM2, ZNF703, ZNHIT3
Column: 41419_2023_5720_MOESM3_ESM.xlsx-GO0008134_TRANSCRIPTION_FACTOR-Unnamed_2; 41419_2023_5720_MOESM3_ESM.xlsx-GO0008134_TRANSCRIPTION_FACTOR-Unnamed_15
Caption: latter only significantly enriched by MCIDAS (Fig. 1D, Supplementary Fig. S2, and Supplementary Table **S3**)  Supplementary Table S3

Genes (183): ACVRL1, ADGRL1, AGRN, AKT1, ANAPC2, ANG, ANGPTL8, ANKRD17, ANKS1A, AP1M1, APP, ARCN1, ARHGEF15, AXL, BARX2, BCL2, BFSP1, BFSP2, BHLHA15, BLOC1S3, BLOC1S6, BMP2, BRCA2, BTK, CABYR, CAMK2B, CBFB, CCL19, CCL21, CCNB1, CDC20, CDC25B, CDH5, CDK5R1, CDK5R2, CDKN1C, CEBPA, CEND1, CFTR, CLN5, CNTN2, CNTNAP2, CTNNB1, DAB2IP, DAG1, DISC1, DLD, DMC1, DSG4, EDNRB, EPAS1, EPB42, EPHA8, EPO, ERCC2, EREG, ESR2, FAM20C, FARP2, FBXO5, FEM1B, FEV, FGFR1, FGFR3, FLVCR1, FOXA1, FOXO3, FZD5, G6PD, GATA2, GATA3, GDF11, GH1, GHRHR, GJA1, GLDN, GNAQ, GPAT4, GREM1, GRIN1, HBZ, HES1, HES5, HIF1A, HOXA5, HOXB13, ID2, IGF1, IHH, IL15, IL21, INSL3, IRX5, KCNE1, KCNIP2, KCNMA1, KDR, KLF1, KLF2, LEP, LGI4, LHX6, LRRK2, LYL1, MECP2, MMP2, MREG, MSX2, MTCH1, MYO5A, NEUROD2, NFASC, NKX6-1, NOTCH1, NR4A2, NRCAM, NRXN1, NTN4, PALM, PAX2, PCSK4, PDE3A, PGR, PHOSPHO1, PICK1, PLP1, PLXNB1, POU2F2, PPARD, PPARG, PRKACA, PSEN1, PSEN2, PTBP3, PTEN, PTGS2, PTH1R, PTK2B, RAB3A, RB1, RBPJ, REC8, RECK, RELN, REN, RET, RFX3, RHOA, RND1, RPS6KA2, RUNX2, RUNX3, RXFP2, RYR1, SCARF1, SEMA4D, SHANK1, SLC26A3, SNAPIN, SOX10, SOX18, SOX8, SPINK5, SPTBN4, STXBP1, SYP, TAL1, TDRD5, TFCP2L1, TGFB2, THBS3, TIMP1, TRIP13, TUSC2, TYMS, UNC13A, VEGFA, VSX1, WEE2, WNT1, WNT10B, XBP1, ZDHHC15
Column: 41419_2023_5720_MOESM3_ESM.xlsx-GO0021700_DEVELOPMENTAL_MATURAT-Unnamed_1; 41419_2023_5720_MOESM3_ESM.xlsx-GO0021700_DEVELOPMENTAL_MATURAT-Unnamed_14
Caption: latter only significantly enriched by MCIDAS (Fig. 1D, Supplementary Fig. S2, and Supplementary Table **S3**)  Supplementary Table S3

Genes (170): ACVRL1, ADGRL1, AKT1, ANAPC2, ANG, ANKRD17, ANKS1A, AP1M1, APP, ARCN1, ARHGEF15, AXL, BARX2, BCL2, BFSP1, BFSP2, BLOC1S3, BMP2, BRCA2, BTK, CABYR, CAMK2B, CBFB, CCL19, CCL21, CCNB1, CDC20, CDC25B, CDH5, CDK5R1, CDK5R2, CDKN1C, CEBPA, CEND1, CFTR, CLN5, CNTN2, CNTNAP2, CTNNB1, DAB2IP, DAG1, DISC1, DLD, DMC1, DSG4, EDNRB, EPAS1, EPB42, EPHA8, EPO, ERCC2, EREG, ESR2, FAM20C, FARP2, FBXO5, FEM1B, FEV, FGFR1, FGFR3, FOXA1, FZD5, G6PD, GATA2, GATA3, GDF11, GH1, GHRHR, GJA1, GLDN, GNAQ, GPAT4, GREM1, GRIN1, HBZ, HES1, HES5, HIF1A, HOXA5, HOXB13, ID2, IGF1, IHH, IL15, IL21, INSL3, IRX5, KCNE1, KCNIP2, KCNMA1, KDR, KLF1, KLF2, LEP, LGI4, LHX6, LRRK2, LYL1, MECP2, MMP2, MSX2, MTCH1, MYO5A, NEUROD2, NFASC, NKX6-1, NOTCH1, NR4A2, NRCAM, NRXN1, NTN4, PALM, PAX2, PCSK4, PDE3A, PGR, PHOSPHO1, PICK1, PLP1, PLXNB1, POU2F2, PPARD, PPARG, PRKACA, PSEN1, PSEN2, PTEN, PTGS2, PTK2B, RAB3A, RB1, RECK, RELN, REN, RET, RFX3, RHOA, RND1, RPS6KA2, RUNX2, RUNX3, RXFP2, RYR1, SCARF1, SEMA4D, SHANK1, SLC26A3, SOX10, SOX18, SOX8, SPINK5, SPTBN4, STXBP1, SYP, TAL1, TDRD5, TFCP2L1, TGFB2, THBS3, TIMP1, TRIP13, TUSC2, TYMS, UNC13A, VSX1, WEE2, WNT1, WNT10B, XBP1, ZDHHC15
Column: 41419_2023_5720_MOESM3_ESM.xlsx-GO0021700_DEVELOPMENTAL_MATURAT-Unnamed_2; 41419_2023_5720_MOESM3_ESM.xlsx-GO0021700_DEVELOPMENTAL_MATURAT-Unnamed_15
Caption: latter only significantly enriched by MCIDAS (Fig. 1D, Supplementary Fig. S2, and Supplementary Table **S3**)  Supplementary Table S3

Genes (89): ADAMTS9, AP1M1, AP3B1, AP3D1, ARCN1, ARL6, ASIP, ATP7A, ATRN, BAX, BBS2, BBS4, BBS5, BBS7, BCL2, BCL2L11, BLOC1S1, BLOC1S2, BLOC1S3, BLOC1S4, BLOC1S6, CITED1, DCT, DOCK7, DRD2, DTNBP1, EDA, EDAR, EDN3, EDNRB, EN1, FIG4, FOXD1, FOXD2, FOXD3, FOXD4, FOXD4L1, GLI3, GNA11, GNAQ, GPR143, HPS1, HPS3, HPS4, HPS5, HPS6, IHH, KIF13A, KIT, KITLG, LEF1, LRMDA, LYST, MAP2K1, MC1R, MEF2C, MITF, MKKS, MLPH, MREG, MYC, MYG1, MYO5A, MYO7A, NF1, NRXN1, OCA2, PAX3, PMEL, POMC, RAB11A, RAB11B, RAB17, RAB27A, SHROOM2, SHROOM3, SLC45A2, SNAI2, SNAPIN, SOX10, SPNS2, SZT2, TH, TYR, TYRP1, USP13, VPS33A, VPS33B, ZIC2
Column: 41419_2023_5720_MOESM3_ESM.xlsx-GO0043473_PIGMENTATION-Unnamed_1; 41419_2023_5720_MOESM3_ESM.xlsx-GO0043473_PIGMENTATION-Unnamed_14
Caption: latter only significantly enriched by MCIDAS (Fig. 1D, Supplementary Fig. S2, and Supplementary Table **S3**)  Supplementary Table S3

Genes (79): ADAMTS9, AP1M1, AP3B1, AP3D1, ARCN1, ARL6, ASIP, ATP7A, ATRN, BAX, BBS2, BBS4, BBS5, BBS7, BCL2, BCL2L11, BLOC1S1, BLOC1S2, BLOC1S3, CITED1, DCT, DOCK7, DRD2, DTNBP1, EDA, EDAR, EDN3, EDNRB, EN1, FOXD1, FOXD2, FOXD3, FOXD4, FOXD4L1, GLI3, GNA11, GNAQ, GPR143, HPS1, HPS3, HPS4, HPS5, HPS6, IHH, KIF13A, KIT, KITLG, LEF1, LYST, MAP2K1, MC1R, MEF2C, MITF, MKKS, MLPH, MYC, MYO5A, MYO7A, NF1, NRXN1, OCA2, PAX3, POMC, RAB11A, RAB11B, RAB17, RAB27A, SHROOM2, SHROOM3, SLC45A2, SNAI2, SOX10, TH, TYR, TYRP1, USP13, VPS33A, VPS33B, ZIC2
Column: 41419_2023_5720_MOESM3_ESM.xlsx-GO0043473_PIGMENTATION-Unnamed_2; 41419_2023_5720_MOESM3_ESM.xlsx-GO0043473_PIGMENTATION-Unnamed_15
Caption: latter only significantly enriched by MCIDAS (Fig. 1D, Supplementary Fig. S2, and Supplementary Table **S3**)  Supplementary Table S3

Genes (116): AARS1, AARS2, ADAT1, ADAT2, ADAT3, AIMP1, AIMP2, ALKBH8, CARS1, CARS2, CDK5RAP1, CDKAL1, CLP1, CTU1, CTU2, DALRD3, DARS1, DARS2, EARS2, EEF1E1, ELAC1, ELAC2, EPRS1, FARS2, FARSA, FARSB, FBL, FDXACB1, FTSJ1, GATB, GATC, GRSF1, GTPBP3, HARS1, HARS2, HSD17B10, IARS1, IARS2, KARS1, LARS1, LARS2, LCMT2, LSM6, MARS2, METTL1, METTL2A, METTL2B, MOCS3, MTO1, NARS1, NARS2, NSUN2, OSGEP, OSGEPL1, PARS2, POP1, POP4, POP5, POP7, PPA1, PPA2, PSTK, PUS1, PUS10, PUS3, PUS7, PUS7L, PUSL1, QRSL1, QTRT1, QTRT2, RARS1, RARS2, RPP14, RPP25, RPP30, RPP38, RPP40, RTCB, SARS2, SEPSECS, SSB, TARS1, TARS3, THG1L, TPR, TRDMT1, TRIT1, TRMT10C, TRMT11, TRMT13, TRMT44, TRMT6, TRMT61B, TRMU, TRNT1, TRPT1, TRUB1, TRUB2, TSEN15, TSEN2, TSEN34, TSEN54, TYW1, TYW1B, TYW2, TYW3, TYW5, URM1, VARS1, VARS2, WARS1, WARS2, WDR4, YARS1, YARS2
Column: 41419_2023_5720_MOESM3_ESM.xlsx-GO0006399_TRNA_METABOLIC_PROCES-Unnamed_1; 41419_2023_5720_MOESM3_ESM.xlsx-GO0006399_TRNA_METABOLIC_PROCES-Unnamed_14
Caption: latter only significantly enriched by MCIDAS (Fig. 1D, Supplementary Fig. S2, and Supplementary Table **S3**)  Supplementary Table S3

Genes (84): AARS1, ADAT1, ALKBH8, CARS1, CDK5RAP1, CDKAL1, DALRD3, DARS1, DARS2, EARS2, EEF1E1, ELAC1, ELAC2, EPRS1, FARS2, FBL, FTSJ1, GRSF1, GTPBP3, HARS1, HARS2, IARS1, IARS2, KARS1, LARS1, LARS2, LCMT2, LSM6, MARS2, METTL1, METTL2A, METTL2B, MOCS3, MTO1, NARS1, NARS2, NSUN2, OSGEP, OSGEPL1, PARS2, POP1, POP4, POP5, POP7, PPA1, PPA2, PUS1, PUS3, PUS7, PUS7L, PUSL1, QRSL1, QTRT1, QTRT2, RARS1, RPP14, RPP25, RPP30, RPP38, RPP40, SARS2, SSB, TARS1, TARS3, THG1L, TPR, TRIT1, TRMU, TRNT1, TRPT1, TRUB1, TRUB2, TSEN2, TSEN34, TSEN54, TYW1, TYW2, TYW3, VARS1, WARS1, WARS2, WDR4, YARS1, YARS2
Column: 41419_2023_5720_MOESM3_ESM.xlsx-GO0006399_TRNA_METABOLIC_PROCES-Unnamed_2; 41419_2023_5720_MOESM3_ESM.xlsx-GO0006399_TRNA_METABOLIC_PROCES-Unnamed_15
Caption: latter only significantly enriched by MCIDAS (Fig. 1D, Supplementary Fig. S2, and Supplementary Table **S3**)  Supplementary Table S3

Genes (249): AARS2, ACAA2, AFG3L2, AGTPBP1, AIFM1, AIFM2, AIP, AKT1, AKT3, ATCAY, ATF2, ATG3, ATP2A1, ATP7A, AVP, BAD, BAK1, BAX, BCL2, BCL2L1, BCL2L11, BCS1L, BHLHA15, BID, BIK, BLOC1S2, BMF, BNIP3, BNIP3L, C1QBP, CASP3, CASP7, CASP8, CAV2, CCAR2, CCK, CDKN2A, CEBPA, CERT1, CHCHD3, CHCHD4, CHCHD6, CLN8, CLU, CLUH, CNP, COA1, COA3, COA8, COQ7, COX10, COX14, COX18, CRYAA, CXADR, DAP3, DARS2, DHODH, DNA2, DNAJA3, DNAJC19, DNM1L, DYNLL1, DYNLL2, EARS2, EPAS1, ERBB4, FAM162A, FANCG, FIS1, FLCN, FXN, GATB, GATC, GDAP1, GFER, GFM1, GFM2, GGCT, GOLPH3, GPER1, GPX1, GRPEL1, GRPEL2, GZMB, HGF, HK2, HMGCL, HRK, HSP90AA1, HSPA4, HSPA9, HTRA2, HTT, IFI6, IFIT2, IGF1, IMMP1L, IMMP2L, INF2, JUN, LETM1, LIG3, LONP1, LRPPRC, LRRK2, MALSU1, MAN2A1, MAP3K1, MAPK8, MAPK9, MEF2A, MFF, MFN1, MFN2, MGARP, MGME1, MIPEP, MLLT11, MPV17, MPV17L, MRPL58, MSTO1, MTFP1, MTFR1, MTFR2, MTG1, MTG2, MTM1, MTO1, MTX1, MTX2, MTX3, MUL1, MYC, NAIF1, NDUFAF3, NDUFAF4, NDUFAF5, NDUFAF7, NDUFS1, NDUFS4, NDUFS5, NDUFS6, NDUFS7, NECTIN2, NMT1, NOA1, NOS3, NRF1, NUBPL, OMA1, OPA1, OPA3, OXA1L, P2RX7, PARK7, PARL, PDE2A, PEX5, PID1, PIM2, PINK1, PLA2G6, PMAIP1, PMPCA, PMPCB, PNPT1, POLG, POLRMT, PPARGC1A, PPARGC1B, PPIF, PPP2R2B, PPP3CC, PPP3R1, PRDX3, PRKN, PSMD10, PTCD2, PTCD3, PYCARD, QRSL1, RAB3A, RHOT1, RHOT2, RRM2B, SAMM50, SDHAF1, SFN, SH3GLB1, SHARPIN, SIVA1, SLC25A4, SLC25A5, SLC25A6, SLC35F6, SLC9A1, SMAD3, SNCA, SPATA18, SSBP1, STOML2, SUPV3L1, TAMM41, TEFM, TFAM, TFB2M, THEM4, TIMM10, TIMM10B, TIMM13, TIMM17A, TIMM17B, TIMM21, TIMM22, TIMM44, TIMM50, TIMM8A, TIMM8B, TIMM9, TK2, TMEM102, TMEM70, TNFSF10, TOMM20, TOMM22, TOMM34, TOMM40, TOMM5, TOMM6, TOMM70, TP53, TP73, TRMT61B, TRNT1, TSPO, TTC19, TYMP, VAT1, YARS2, YME1L1, YWHAB, YWHAE, YWHAG, YWHAH, YWHAQ, YWHAZ, ZNF205
Column: 41419_2023_5720_MOESM3_ESM.xlsx-GO0007005_MITOCHONDRION_ORGANIZ-Unnamed_1; 41419_2023_5720_MOESM3_ESM.xlsx-GO0007005_MITOCHONDRION_ORGANIZ-Unnamed_14
Caption: latter only significantly enriched by MCIDAS (Fig. 1D, Supplementary Fig. S2, and Supplementary Table **S3**)  Supplementary Table S3

Genes (203): ACAA2, AFG3L2, AGTPBP1, AIP, AKT1, AKT3, ATCAY, ATF2, ATG3, ATP2A1, ATP7A, AVP, BAD, BAK1, BAX, BCL2, BCL2L1, BCL2L11, BCS1L, BID, BIK, BLOC1S2, BMF, BNIP3, BNIP3L, C1QBP, CASP3, CASP7, CASP8, CAV2, CCK, CDKN2A, CEBPA, CERT1, CHCHD3, CHCHD4, CHCHD6, CLN8, CLU, CNP, COQ7, COX10, COX18, CRYAA, CXADR, DAP3, DARS2, DHODH, DNAJA3, DNAJC19, DNM1L, DYNLL1, DYNLL2, EARS2, EPAS1, ERBB4, FANCG, FIS1, FLCN, FXN, GDAP1, GFER, GFM1, GFM2, GOLPH3, GPX1, GRPEL1, GRPEL2, GZMB, HGF, HK2, HMGCL, HRK, HSP90AA1, HSPA4, HTRA2, IFI6, IFIT2, IGF1, IMMP1L, IMMP2L, JUN, LETM1, LIG3, LRPPRC, LRRK2, MAN2A1, MAP3K1, MAPK8, MAPK9, MEF2A, MFN1, MFN2, MIPEP, MLLT11, MPV17, MPV17L, MRPL58, MSTO1, MTFR1, MTG1, MTM1, MTO1, MTX1, MTX2, MTX3, MYC, NDUFS1, NDUFS4, NDUFS5, NDUFS6, NDUFS7, NECTIN2, NMT1, NOS3, NRF1, NUBPL, OMA1, OPA1, OPA3, OXA1L, P2RX7, PARK7, PARL, PDE2A, PEX5, PIM2, PINK1, PLA2G6, PMAIP1, PMPCA, PMPCB, PNPT1, POLG, POLRMT, PPARGC1A, PPARGC1B, PPIF, PPP2R2B, PPP3CC, PPP3R1, PRDX3, PRKN, PSMD10, PTCD2, PTCD3, PYCARD, QRSL1, RAB3A, RHOT1, RHOT2, RRM2B, SAMM50, SFN, SH3GLB1, SHARPIN, SLC25A4, SLC25A5, SLC25A6, SLC9A1, SMAD3, SNCA, SPATA18, SSBP1, STOML2, SUPV3L1, TFAM, TFB2M, THEM4, TIMM10, TIMM13, TIMM17A, TIMM17B, TIMM22, TIMM44, TIMM50, TIMM8A, TIMM8B, TIMM9, TK2, TMEM102, TMEM70, TNFSF10, TOMM20, TOMM22, TOMM34, TOMM40, TOMM70, TP53, TP73, TRNT1, TSPO, TTC19, VAT1, YARS2, YME1L1, YWHAB, YWHAE, YWHAG, YWHAH, YWHAQ, YWHAZ, ZNF205
Column: 41419_2023_5720_MOESM3_ESM.xlsx-GO0007005_MITOCHONDRION_ORGANIZ-Unnamed_2; 41419_2023_5720_MOESM3_ESM.xlsx-GO0007005_MITOCHONDRION_ORGANIZ-Unnamed_15
Caption: latter only significantly enriched by MCIDAS (Fig. 1D, Supplementary Fig. S2, and Supplementary Table **S3**)  Supplementary Table S3

Genes (172): ABCF1, APEX1, APOD, CANX, DAP3, DDX3X, DNAJC21, EIF2AK4, FAU, FMR1, FXR2, GCN1, HSPA14, KGD4, LARP4B, METTL17, MRPL1, MRPL10, MRPL11, MRPL13, MRPL14, MRPL15, MRPL16, MRPL17, MRPL18, MRPL19, MRPL2, MRPL20, MRPL21, MRPL22, MRPL23, MRPL24, MRPL27, MRPL28, MRPL3, MRPL30, MRPL32, MRPL33, MRPL34, MRPL35, MRPL36, MRPL37, MRPL38, MRPL39, MRPL4, MRPL40, MRPL41, MRPL42, MRPL43, MRPL44, MRPL45, MRPL46, MRPL47, MRPL48, MRPL49, MRPL50, MRPL51, MRPL52, MRPL54, MRPL55, MRPL58, MRPL9, MRPS10, MRPS11, MRPS12, MRPS14, MRPS15, MRPS16, MRPS17, MRPS18A, MRPS18B, MRPS18C, MRPS2, MRPS21, MRPS22, MRPS23, MRPS25, MRPS26, MRPS27, MRPS28, MRPS30, MRPS31, MRPS33, MRPS34, MRPS35, MRPS5, MRPS6, MRPS7, MRPS9, MTG1, MTG2, NR0B1, NSUN4, NUFIP1, NUFIP2, PRMT3, QTRT1, RBM3, RPL10A, RPL10L, RPL11, RPL12, RPL14, RPL15, RPL18, RPL19, RPL21, RPL22, RPL22L1, RPL24, RPL26L1, RPL27, RPL29, RPL3, RPL30, RPL31, RPL32, RPL34, RPL35, RPL35A, RPL36, RPL36AL, RPL37, RPL37A, RPL38, RPL39, RPL39L, RPL3L, RPL4, RPL41, RPL6, RPL7, RPL7L1, RPL8, RPL9, RPLP0, RPLP1, RPLP2, RPS10, RPS14, RPS15, RPS15A, RPS16, RPS17, RPS18, RPS19, RPS20, RPS21, RPS23, RPS24, RPS25, RPS27, RPS27A, RPS27L, RPS28, RPS29, RPS3, RPS4X, RPS4Y1, RPS4Y2, RPS5, RPS6, RPS6KL1, RPS7, RPS9, RRBP1, RSL1D1, SF1, SNCA, SRP68, UBA52, ZCCHC17
Column: 41419_2023_5720_MOESM3_ESM.xlsx-GO0005840_RIBOSOME-Unnamed_1; 41419_2023_5720_MOESM3_ESM.xlsx-GO0005840_RIBOSOME-Unnamed_14
Caption: latter only significantly enriched by MCIDAS (Fig. 1D, Supplementary Fig. S2, and Supplementary Table **S3**)  Supplementary Table S3

Genes (168): ABCF1, APEX1, APOD, CANX, DAP3, DDX3X, EIF2AK4, FAU, FMR1, FXR2, GCN1, HSPA14, KGD4, MRPL1, MRPL10, MRPL11, MRPL13, MRPL14, MRPL15, MRPL16, MRPL17, MRPL18, MRPL19, MRPL2, MRPL20, MRPL21, MRPL22, MRPL23, MRPL24, MRPL27, MRPL28, MRPL3, MRPL30, MRPL32, MRPL33, MRPL34, MRPL35, MRPL36, MRPL37, MRPL38, MRPL39, MRPL4, MRPL40, MRPL41, MRPL42, MRPL43, MRPL44, MRPL45, MRPL46, MRPL47, MRPL48, MRPL49, MRPL50, MRPL51, MRPL52, MRPL54, MRPL55, MRPL58, MRPL9, MRPS10, MRPS11, MRPS12, MRPS14, MRPS15, MRPS16, MRPS17, MRPS18A, MRPS18B, MRPS18C, MRPS2, MRPS21, MRPS22, MRPS23, MRPS25, MRPS26, MRPS27, MRPS28, MRPS30, MRPS31, MRPS33, MRPS34, MRPS35, MRPS5, MRPS6, MRPS7, MRPS9, MTG1, NR0B1, NSUN4, NUFIP1, NUFIP2, PRMT3, QTRT1, RBM3, RPL10A, RPL10L, RPL11, RPL12, RPL14, RPL15, RPL18, RPL19, RPL21, RPL22, RPL22L1, RPL24, RPL26L1, RPL27, RPL29, RPL3, RPL30, RPL31, RPL32, RPL34, RPL35, RPL35A, RPL36, RPL36AL, RPL37, RPL37A, RPL38, RPL39, RPL39L, RPL3L, RPL4, RPL41, RPL6, RPL7, RPL7L1, RPL8, RPL9, RPLP0, RPLP1, RPLP2, RPS10, RPS14, RPS15, RPS15A, RPS16, RPS17, RPS18, RPS19, RPS20, RPS21, RPS23, RPS24, RPS25, RPS27, RPS27A, RPS27L, RPS28, RPS29, RPS3, RPS4X, RPS4Y1, RPS4Y2, RPS5, RPS6, RPS6KL1, RPS7, RPS9, RRBP1, RSL1D1, SF1, SNCA, SRP68, UBA52, ZCCHC17
Column: 41419_2023_5720_MOESM3_ESM.xlsx-GO0005840_RIBOSOME-Unnamed_2; 41419_2023_5720_MOESM3_ESM.xlsx-GO0005840_RIBOSOME-Unnamed_15
Caption: latter only significantly enriched by MCIDAS (Fig. 1D, Supplementary Fig. S2, and Supplementary Table **S3**)  Supplementary Table S3

Genes (141): AATF, BRIX1, BYSL, C1D, C1QBP, CDKN2A, CHD7, DCAF13, DDX3X, DDX47, DDX51, DDX56, DIS3, DROSHA, EBNA1BP2, EIF2A, EIF4A3, EIF6, EMG1, ERAL1, ERI1, EXOSC1, EXOSC10, EXOSC2, EXOSC3, EXOSC4, EXOSC5, EXOSC6, EXOSC7, EXOSC8, EXOSC9, FBL, FCF1, FRG1, FTSJ3, GAR1, GEMIN4, GNL1, GNL2, GNL3L, GTPBP4, HEATR1, IMP3, IMP4, ISG20, ISG20L2, KRR1, LAS1L, LSG1, LSM6, MALSU1, MPHOSPH10, MPHOSPH6, MRM2, MRPL10, MRTO4, MTG1, MTG2, MTREX, NAF1, NHP2, NIP7, NOA1, NOC4L, NOL11, NOL6, NOL8, NOL9, NOLC1, NOP10, NOP14, NOP2, NOP58, NPM1, NPM3, NSA2, NSUN4, NUDT16, PA2G4, PDCD11, PES1, PIN4, POP4, PTEN, RBFA, RCL1, RIOX2, RPF1, RPL11, RPL14, RPL35A, RPL38, RPL7, RPLP0, RPS14, RPS15, RPS16, RPS17, RPS18, RPS19, RPS21, RPS24, RPS25, RPS28, RPS6, RPS7, RRN3, RRP1, RRP1B, RRP36, RRP8, RRP9, RRS1, RSL24D1, SBDS, SDAD1, SHQ1, SIRT1, SNU13, SURF6, SUV39H1, TBL3, TSC1, TSR1, TSR2, TSR3, UTP11, UTP14A, UTP15, UTP18, UTP20, UTP23, UTP4, UTP6, VCX, WBP11, WDR12, WDR36, WDR55, YBEY, ZNHIT6
Column: 41419_2023_5720_MOESM3_ESM.xlsx-GO0042254_RIBOSOME_BIOGENESIS-Unnamed_1; 41419_2023_5720_MOESM3_ESM.xlsx-GO0042254_RIBOSOME_BIOGENESIS-Unnamed_14
Caption: latter only significantly enriched by MCIDAS (Fig. 1D, Supplementary Fig. S2, and Supplementary Table **S3**)  Supplementary Table S3

Genes (109): AATF, BYSL, C1D, C1QBP, CDKN2A, CHD7, DDX3X, DDX47, DDX51, DDX56, EBNA1BP2, EIF2A, EMG1, ERAL1, EXOSC1, EXOSC10, EXOSC2, EXOSC3, EXOSC4, EXOSC5, EXOSC6, EXOSC7, EXOSC8, EXOSC9, FBL, FRG1, FTSJ3, GEMIN4, GNL1, GNL2, GNL3L, GTPBP4, HEATR1, IMP3, IMP4, ISG20, ISG20L2, KRR1, LAS1L, LSG1, LSM6, MPHOSPH10, MPHOSPH6, MRM2, MRPL10, MTG1, MTREX, NIP7, NOC4L, NOL11, NOL6, NOL8, NOL9, NOLC1, NPM1, NPM3, NSUN4, NUDT16, PA2G4, PDCD11, PES1, PIN4, POP4, PTEN, RCL1, RIOX2, RPL11, RPL14, RPL35A, RPL38, RPL7, RPLP0, RPS14, RPS15, RPS16, RPS17, RPS18, RPS19, RPS21, RPS24, RPS25, RPS28, RPS6, RPS7, RRN3, RRS1, SBDS, SDAD1, SHQ1, SIRT1, SNU13, SURF6, SUV39H1, TBL3, TSC1, TSR1, TSR2, UTP11, UTP14A, UTP15, UTP18, UTP20, UTP4, UTP6, VCX, WBP11, WDR12, WDR36, WDR55
Column: 41419_2023_5720_MOESM3_ESM.xlsx-GO0042254_RIBOSOME_BIOGENESIS-Unnamed_2; 41419_2023_5720_MOESM3_ESM.xlsx-GO0042254_RIBOSOME_BIOGENESIS-Unnamed_15
Caption: latter only significantly enriched by MCIDAS (Fig. 1D, Supplementary Fig. S2, and Supplementary Table **S3**)  Supplementary Table S3

Paper: PMC10023806 (part 2 of 2)
